Paper: PMC5922368
Source: Rummagene, which extracts columns of genes from supplementary tables. Genes are given as human symbols even where the study used another organism, and not in the table's order.

Column: oncotarget-09-18939.nxml--Symbol
Caption: To investigate the transcript expressions of NOD-like receptors (NOD**1**)  Transcripts expressions of nucleotide-binding oligomerization domain, leucine rich repeat with caspase recruitment domain (NLRCs) and with pyrin domain (NLRPs), interleukin 1 beta and interleukin-18 between Kawasaki disease patients and control subjectsNOD1NOD2NLRC3NLRC4NLRC5NLRP1NLRP2NLRP3NLRP4NLRP5NLRP6NLRP7NLRP8NLRP9NLRP10NLRP11NLRP12NLRP13NLRP14IL-1βIL-18
Genes (20): NLRP8, NLRP3, NLRP14, NLRP10, NLRP7, NLRC5, NLRP13, NLRP9, NLRC4, NOD1, NLRP6, NOD2, NLRC3, NLRP11, NLRP12, NLRP2, NLRP1, NLRP4, NLRP5, IL18
